Paper: PMC5649064
Source: Rummagene, which extracts columns of genes from supplementary tables. Genes are given as human symbols even where the study used another organism, and not in the table's order.

Column: 13046_2017_618_MOESM1_ESM.docx-1-Gene_ID
Caption: from EMR(electronic medical record) of our department. Detailed clinical data are listed in Table **1**  (Table S1) Relationship between NFAT5 expression and clinicopathologic parameters of HCC patients. (Table S2 ) Unknown target genes of NFAT5 detected by ChIP-Seq. (Table S3) Univariate and multivariate cox regression analysis of DARS2. (DOCX 18 kb)
Genes (5): CENPL, DARS2, RNF126, WRNIP1, ZNF555
